Source: Rummagene, which extracts columns of genes from supplementary tables. Genes are given as human symbols even where the study used another organism, and not in the table's order.

Genes (19): MDH2, LDHB, GAPDH, ACTB, ANXA2, GSTP1, ACTN4, CFL1, HSPD1, NME1-NME2, PRDX4, S100A8, LGALS1, LDHA, TPI1, VDAC2, PPIA, SRSF1, ACTN1
Column: fendo-14-1153719.nxml--Gene_Symbol
Caption: dehydrogenase, mitochondrial (MDH2), mitochondrial 60 kDa heat shock protein (HSPD1), and peroxiredoxin-4 (PRDX4) ( **Table 2**)  List of different SNO sites of the same protein in the above 19 proteinsGSNO+ACTB•ACTN1ACTN4ANXA2CFL1GAPDHHSPD1LGALS1MDH2PPIAPRDX4S100A8TPI1VDAC2GSTP1LDHALDHBNME1-NME2SRSF1

Paper: PMC10140627
